Paper: PMC8361995
Source: Rummagene, which extracts columns of genes from supplementary tables. Genes are given as human symbols even where the study used another organism, and not in the table's order.

Column: ART-73-1155-s001.docx-7-Unnamed_0; ART-73-1155-s001.docx-8-Locus
Caption: RA or PsO from phase II and phase III index tofacitinib studies (ClinicalTrials.gov identifiers NCT004**1**)  Supplementary Material  Click here for additional data file
Genes (5): GPR141, ACSF3, TOX3, IL17RB, CD83
